Paper: PMC2891673
Source: Rummagene, which extracts columns of genes from supplementary tables. Genes are given as human symbols even where the study used another organism, and not in the table's order.

Column: nihms100619.nxml--Genes
Caption: Indian Asian ancestry from one cohort (stage 2a, Table 1, Supplementary Figure 1, Supplementary **Table 2**)  Loci associated with blood pressureShown is the top SNP for each independent locus associated with systolic or diastolic blood pressure (P < 5×10−7) on joint analysis in up to 134,258 individuals of European ancestry from Global BPgen GWAS (stage 1), follow up genotyping (stage 2a) and in silico exchange with the CHARGE consortium (stage 2b). The eight genome-wide significant loci (P<5×10−8) are shown in bold. For stage 1 and 2b results based on imputed genotypes, an effective sample size is estimated to be the sum of the cohort-specific products of the imputation quality metric and the sample size. The total sample size is the sum of the effective sample sizes and the direct genotyping sample size. Effect sizes are on the mm Hg scale for increasing copy of the coded (alphabetically higher) allele as estimated by the beta coefficient in linear regression. The proportion of variance explained by each SNP is shown (r2). Meta-analysis was performed using inverse variance weighting. Note that loci 10q21 and 15q24 show results for two SNPs selected for validation genotyping in an interim analysis (rs1530440, rs1378942) that were genome-wide significant on joint analysis of stage 1+2a+2b. These two SNPs are highly correlated with alternate SNPs at the locus (rs4590817, rs4886606, respectively) with slightly stronger significance in the final stage 1 meta-analysis. The originally selected SNPs are shown throughout the text for consistencyMTHFRCLCN6NPPANPPBAGTRAPc10orf26CYP17A1c10orf32AS3MTCNNM2NT5C2PLCD3ACBD4HEXIM1HEXIM2FMNL1MDS1PRDM8FGF5C4orf22c10orf107TMEM26RTKN2RHOBTB1ARID5BSH2B3ATXN2CYP1A1CYP1A2CSKLMAN1LCPLX3ARID3bZNF652PHB
Genes (31): TMEM26 NPPB CLCN6 CNNM2 ARID5B CSK SH2B3 CFAP299 CYP17A1 RHOBTB1 CPLX3 PLCD3 FGF5 ACBD4 NT5C2 CYP1A2 ZNF652 MTHFR PHB1 PRDM8 HEXIM1 NPPA ATXN2 AGTRAP FMNL1 HEXIM2 RTKN2 AS3MT MECOM LMAN1L CYP1A1
